Paper: PMC11848116
Gene lists read by software from the paper's tables and supplementary files (Rummagene). Names were converted to human gene symbols, whatever the organism studied; row order is not kept.

Column: BIES-47-e202400177.nxml-TABLE_1-Gene; BIES-47-e202400177-s001.docx-3-Associated_Metabolic_and_Non-Metabolic_Genes
Genes (27): ZG16, PRRT2, C16orf54, KCTD13, ASPHD1, KIF22, HIRIP3, MVP, TLCD3B, TMEM219, TAOK2, SPN, PAGR1, MAPK3, INO80E, FIMP1, DOC2A, GDPD3, PPP4C, MAZ, QPRT, TBX6, CDIPT, CORO1A, ALDOA, YPEL3, SEZ6L2

Column: BIES-47-e202400177-s001.docx-0-16p11_2_Gene
Genes (5): TAOK2, TBX6, PRRT2, TLCD3B, CORO1A

Column: BIES-47-e202400177-s001.docx-1-16p11_2_Gene
Genes (23): ASPHD1, KIF22, TLCD3B, INO80E, KCTD13, SPN, GDPD3, TAOK2, MVP, C16orf54, PPP4C, PAGR1, ALDOA, MAPK3, HIRIP3, SEZ6L2, TBX6, CDIPT, CORO1A, YPEL3, MAZ, DOC2A, QPRT
